Paper: PMC12074867
Gene lists read by software from the paper's tables and supplementary files (Rummagene). Names were converted to human gene symbols, whatever the organism studied; row order is not kept.

Column: JCMM-29-e70535-s001.docx-4-Supplementary_materials_Table_5_SMR_results_of_diverse_immune_cells_causally_associated_with_different_lymphoma; JCMM-29-e70535-s001.docx-4-Supplementary_materials_Table_5_SMR_results_of_diverse_immune_cells_causally_associated_with_different_lymphoma_2
Genes (23): ZFP57, TTC34, NUPR2, WARS2, SMDT1, TNFRSF14, CCDC32, MRPL28, NDUFA6, L3MBTL2, EIF3C, SARS2, C11orf21, PTPN7, COQ2, LRRC23, HLA-DRB1, HLA-DRB5, TSPAN32, EXOSC9, HLA-F, AGAP6, VARS2
